Paper: PMC9519149
Gene lists read by software from the paper's tables and supplementary files (Rummagene). Names were converted to human gene symbols, whatever the organism studied; row order is not kept.

Column: elife-67141-supp6.xlsx-Differentially_expressed_genes-gene
Caption: genes with adjusted p-value < 0.05, distinguishing the SLOS and Control precursors (Figure 7A; **Supplementary file 6**)  Excel file.List of differentially expressed genes in SLOS hNPCs relative to Control hNPCs. Relate to Figure 7
Genes (2040): A2M, ABCA1, ABCA3, ABCA5, ABCC2, ABCC3, ABCG1, ABHD12, ABHD17A, ABLIM1, ABLIM2, ABR, ABTB2, ACAA1, ACAT2, ACCS, ACKR3, ACOT12, ACSBG1, ACSF2, ACSS1, ACTA2, ACTG2, ACTL6B, ACTN2, ACTR3B, ACVR2A, ADA, ADA2, ADAM11, ADAM12, ADAM33, ADAM9, ADAMTS2, ADAMTS3, ADAMTS6, ADAMTS9, ADAMTSL1, ADARB1, ADARB2, ADCY9, ADD2, ADGRA1, ADGRB1, ADGRE5, ADGRF5, ADGRG1, ADGRG6, ADGRG7, ADGRL3, ADGRL4, ADGRV1, ADISSP, ADORA1, ADSS1, AFAP1L2, AFDN, AFF2, AGPAT2, AGRN, AHCY, AHDC1, AHNAK2, AHR, AK4, AK7, AKAP7, AKNAD1, AKR1C2, ALCAM, ALDH8A1, ALK, ALKAL2, ALPK1, ALPL, AMER2, AMER3, AMH, AMIGO1, AMOTL1, AMY2B, ANGPT2, ANK1, ANK2, ANKLE1, ANKRD29, ANKRD36, ANKRD36C, ANKRD45, ANKRD9, ANO1, ANO2, ANOS1, AP1S2, AP5B1, AP5Z1, APBA1, APBA2, APBB3, APCDD1, APLN, APLNR, APOBEC3B, APOBEC3G, APOE, APOLD1, APPL2, AQP5, ARAP2, ARC, ARHGAP11B, ARHGAP28, ARHGDIB, ARHGEF19, ARHGEF3, ARHGEF6, ARID3A, ARID5B, ARL16, ARL2, ARL4A, ARMH4, ARRB1, ARRB2, ARRDC2, ART5, ASAH1, ASCL2, ASF1B, ASMTL, ASS1, ATCAY, ATOH8, ATP10B, ATP1A2, ATP1A3, ATP2B2, ATP8A1, ATP8B3, ATP9A, ATPSCKMT, ATRNL1, ATXN1, AURKB, AVEN, AXIN1, AXIN2, B3GALNT1, B3GALT1, B3GALT2, B3GAT1, B3GNT2, B3GNT9, B4GALNT3, B4GALT2, B4GALT5, B4GALT6, BAALC, BACC1, BACE2, BAG6, BBOX1, BCAN, BCAR1, BCL11A, BCL11B, BCL2L12, BCORL1, BDNF, BEX1, BEX2, BFAR, BFSP1, BHLHE22, BHLHE23, BHLHE41, BICD1, BICDL1, BID, BLACAT1, BLVRA, BLVRB, BMF, BMP5, BMP8A, BMP8B, BNC2, BRAT1, BRI3BP, BRINP3, BRSK2, BTBD17, BTG2, BTNL9, BUD23, C11orf96, C17orf58, C19orf81, C1QL1, C1QL4, C1QTNF1, C1QTNF4, C1QTNF6, C2CD4C, C2orf72, C2orf76, C2orf80, C3orf70, C8orf34, C9orf40, C9orf72, CA10, CA11, CA12, CA13, CA2, CABLES2, CACNA1A, CACNA1G, CACNA1H, CACNA1I, CACNA2D3, CACNB2, CACNB4, CACNG4, CACNG5, CADM2, CADM3, CADM4, CADPS, CALHM5, CAMK2B, CAMK2N1, CAMSAP3, CAPN5, CARD10, CARD16, CARHSP1, CARMIL3, CARS1, CASQ1, CASZ1, CATSPER2, CAVIN1, CAVIN3, CBFA2T3, CBFB, CBLN1, CBLN2, CBX7, CCDC102A, CCDC169, CCDC184, CCDC191, CCDC3, CCDC33, CCDC40, CCDC57, CCDC80, CCDC85B, CCDC9, CCDC93, CCDC9B, CCER2, CCL2, CCN1, CCN4, CCNA1, CCNA2, CCND2, CCNE1, CCR10, CD4, CD44, CD82, CD83, CD99, CDC14B, CDC25A, CDC42EP1, CDC42EP2, CDC42EP3, CDCA4, CDCA7, CDCA7L, CDH10, CDH11, CDH13, CDH23, CDH3, CDH5, CDH6, CDHR1, CDK11A, CDK5R1, CDK6, CDKN2A, CDKN2C, CDON, CDT1, CEBPB, CEBPD, CELF3, CELF4, CENPH, CENPVL3, CENPW, CEP170B, CEP20, CEP57L1, CEP78, CERCAM, CERS4, CFH, CHAF1A, CHAF1B, CHAT, CHD1L, CHEK2, CHGB, CHIC1, CHL1, CHN2, CHODL, CHRDL1, CHRM3, CHRNA3, CHRNA4, CHRNB4, CHST10, CHST8, CHSY1, CHSY3, CITED4, CKS1B, CKS2, CLASP2, CLDN11, CLDN5, CLEC18A, CLEC18B, CLEC2B, CLGN, CLIP4, CLK4, CLMP, CLSTN2, CLVS2, CLYBL, CMTM7, CMTM8, CNMD, CNNM1, CNR1, CNTLN, CNTNAP3B, COBL, COBLL1, COCH, COL11A1, COL14A1, COL16A1, COL18A1, COL1A1, COL1A2, COL22A1, COL23A1, COL26A1, COL2A1, COL3A1, COL4A6, COL5A1, COL5A2, COL5A3, COL6A2, COL6A3, COL8A1, COL9A1, COL9A3, COLEC12, COLGALT1, COMT, COPZ2, COQ8A, CORO2B, CORO7, COTL1, CPEB2, CPLX1, CPLX2, CPNE4, CPNE5, CPNE8, CPS1, CRABP1, CRABP2, CRACDL, CREB3L1, CREB3L2, CREG1, CRLS1, CRYBA1, CRYBG3, CRYM, CRYZ, CSPG5, CTF1, CTPS1, CTSC, CTSF, CTSH, CTSK, CTSV, CTSZ, CTXN1, CUBN, CUL7, CUX2, CXADR, CXCL3, CXCR4, CXXC4, CYB5R2, CYGB, CYP26A1, CYP26B1, CYP26C1, CYP27A1, CYP27C1, CYP4V2, CYSRT1, CYTH1, DAAM1, DAB1, DAB2, DACH1, DACT2, DAPK2, DBNDD1, DBX1, DCAF12L2, DCHS2, DCN, DCST2, DCTPP1, DCX, DDAH2, DEF6, DENND3, DES, DHRS11, DHRS3, DISC1, DISP1, DISP2, DISP3, DLK1, DLL3, DLL4, DLX1, DMC1, DMTN, DNAI4, DNAJC1, DNAJC12, DNASE2, DNER, DNPH1, DPP6, DPPA4, DRAXIN, DRD2, DRGX, DST, DTX1, DTX2, DTX3L, DUSP10, DUSP16, DUSP26, DYRK3, DYSF, DZANK1, EBF3, EBP, ECE1, ECEL1, ECHDC2, ECHDC3, ECM1, EEF1A2, EEF2KMT, EFCAB12, EFEMP1, EFNA2, EFNA3, EFNB3, EFS, EGFL7, EGFR, EGLN3, EGR1, ELAVL4, ELF4, ELMO1, ELMOD1, ELOVL2, EMILIN1, EMILIN3, EMP1, EMP2, EN1, EN2, ENG, ENKUR, ENO1, ENTPD2, ENTREP1, EPAS1, EPB41L3, EPB41L4A, EPB41L4B, EPHA3, EPHA4, EPHA6, EPHB3, EPHB4, EPHB6, EPHX2, EPOR, EPS8L2, ERAP2, ERBB4, ERMAP, ERMARD, ERMP1, ERRFI1, ESAM, ETS1, ETV1, ETV4, EVA1A, EVA1B, EYA1, EYA2, EYA4, F10, F3, FAAH, FAAP20, FABP7, FAH, FAIM, FAM107A, FAM110B, FAM120B, FAM124A, FAM131B, FAM13B, FAM13C, FAM149A, FAM156A, FAM167A, FAM167B, FAM174A, FAM181B, FAM221A, FAM222A, FAM241B, FAM43B, FAM50B, FAM53A, FAM78A, FAM89A, FAN1, FANCE, FASN, FAT1, FAT3, FAT4, FBL, FBLN2, FBLN5, FBLN7, FBN1, FBXL19, FBXO32, FDFT1, FDPS, FES, FGD1, FGD3, FGD6, FGF1, FGF10, FGF13, FGF14, FGF19, FGFR4, FGFRL1, FHDC1, FHIT, FHL3, FIGNL1, FIGNL2, FILIP1, FILIP1L, FJX1, FKBP5, FLI1, FLRT3, FLT4, FLVCR1, FMN2, FMNL2, FNDC10, FNDC11, FNDC4, FNDC5, FOCAD, FOLH1, FOS, FOSL1, FOXA1, FOXC1, FOXD3, FOXD4L4, FOXF2, FOXN4, FOXP4, FOXS1, FRAT1, FRAT2, FRMD3, FRMD4B, FRMD5, FRMPD3, FRY, FRZB, FSIP2, FSTL5, FUT2, FUT8, FUT9, FXYD5, FXYD7, FZD10, FZD5, FZD8, GAB1, GABBR2, GABRQ, GAD1, GAD2, GADD45B, GAL3ST1, GAL3ST3, GALK1, GALNT10, GALNT12, GALNT14, GALNT17, GALNT5, GAREM2, GAS1, GAS6, GAS7, GASK1B, GATA2, GATA3, GATAD2A, GATD3, GATM, GCK, GCNA, GDAP1, GDAP1L1, GDF10, GDF3, GDPD2, GFAP, GFRA1, GFRA2, GFUS, GGT5, GLRA2, GLT1D1, GLUD2, GLYATL1, GLYATL2, GMPR, GMPS, GNAL, GNAO1, GNG2, GNG7, GOLGA6L9, GOLGA8A, GOLGA8B, GOLGA8K, GPC3, GPCPD1, GPD2, GPHN, GPHRB, GPM6A, GPM6B, GPR137C, GPR153, GPR158, GPR173, GPR3, GPRIN3, GREM2, GRIA1, GRIA2, GRIA3, GRIA4, GRID2, GRIK1, GRIK2, GRIK3, GRIK4, GRIN2B, GRIN2D, GRIN3A, GRM2, GRTP1, GSAP, GSDME, GSKIP, GSN, GSX1, GTF2H2C, GTF2IRD2, GUCA1A, GUCY1A1, GULP1, GYPC, H1-0, H1-10, H2BC12, H2BC21, H2BC9, H6PD, HAS2, HASPIN, HAUS4, HCN2, HDAC9, HDHD5, HEBP1, HECW1, HEPH, HES3, HES5, HEY1, HEY2, HGD, HGF, HGFAC, HHAT, HHIPL1, HIC2, HID1, HIF3A, HIP1R, HIVEP2, HKDC1, HLA-A, HLA-B, HLA-C, HMCN1, HMGA1, HMGA2, HMGCS1, HMOX1, HOXB3, HPX, HR, HRAS, HRK, HS3ST4, HS6ST2, HSD17B14, HSPA12A, HSPA12B, HSPA2, HSPB1, HSPG2, HTRA1, ICAM1, ID1, ID3, IDH1, IDUA, IER5L, IFFO2, IFI16, IFI27L1, IFI35, IFI44, IFIT1, IFITM1, IFITM2, IFITM3, IGDCC3, IGDCC4, IGF2BP1, IGFBP3, IGFBP5, IGFBP7, IGFBPL1, IGSF11, IGSF9B, IKBKE, IL11, IL13RA2, IL1R1, IL27RA, IL32, IL33, IL4R, ILDR2, IMPA2, INA, INAFM1, INAVA, INF2, INHBA, INHBB, INKA1, INPP4B, INPP5D, INSIG1, INSYN2B, IQCN, IRAK1, IRF2BP1, IRS2, IRX4, IRX6, ISG15, ISLR2, ISYNA1, ITGA10, ITGA2B, ITGA3, ITGA6, ITGA7, ITGB1BP2, ITGB4, ITGB5, ITM2C, ITPK1, ITPRIPL1, JAG1, JAG2, JAK3, JAKMIP3, JHY, JPH3, KANSL1, KAT2B, KAZALD1, KCNA2, KCNB2, KCND3, KCNF1, KCNG1, KCNG2, KCNH8, KCNIP1, KCNIP4, KCNJ4, KCNJ6, KCNK5, KCNK9, KCNMA1, KCNMB2, KCNN1, KCNN3, KCNN4, KCNQ2, KCTD12, KCTD6, KDM4D, KDR, KIAA1217, KIAA1755, KIF17, KIF1A, KIF20B, KIF5A, KIF5C, KIRREL3, KISS1R, KLF11, KLF13, KLF16, KLF2, KLF9, KLHDC8A, KLHL1, KLHL13, KLHL26, KLRC4-KLRK1, KLRK1, KRT17, KYNU, LAGE3, LAMA2, LAMC3, LAMP5, LBH, LDB3, LDHA, LDLR, LDLRAD4, LDLRAP1, LEAP2, LEF1, LENG8, LEPROTL1, LGALS3BP, LGALSL, LGI2, LGI4, LGR5, LHFPL4, LHX1, LHX4, LHX5, LIF, LIG1, LIMCH1, LIN28A, LIN28B, LIN7A, LIPG, LIX1, LLGL1, LMLN, LMO2, LMO3, LMO4, LMTK3, LMX1B, LOC102724023, LOC102724594, LONRF2, LOX, LOXL1, LOXL2, LOXL4, LPCAT1, LPCAT2, LRAT, LRATD1, LRBA, LRFN3, LRFN5, LRGUK, LRIG1, LRIG3, LRP1B, LRP4, LRRC10B, LRRC17, LRRC3, LRRC3B, LRRC4C, LRRC7, LRRCC1, LRRK1, LRRTM2, LRRTM3, LRRTM4, LRWD1, LSM14A, LTBP4, LYN, LYPD1, LZTS3, MAB21L1, MACIR, MAD2L2, MAF, MAFB, MAGED4B, MAGEL2, MAGI1, MAL, MAMDC2, MAMLD1, MAMSTR, MAN1A1, MAN1C1, MAN2A1, MANBA, MANSC1, MAP1LC3C, MAP2K1, MAP2K6, MAP3K11, MAP3K6, MAP3K9, MAP4K2, MAP4K3, MAP7D2, MAPK10, MAPK11, MAPK12, MAPK15, MAPK4, MAPKAPK3, MASP1, MAST4, MATN3, MBNL3, MBOAT1, MBP, MCAM, MCC, MCHR1, MCM10, MCM2, MCRIP2, MCTP1, MDK, ME1, MECOM, MEGF10, MEGF11, MEGF6, MEIS1, MEIS2, MELTF, MEOX1, MEOX2, MET, METRNL, MEX3D, MFAP2, MFSD6, MGMT, MGST1, MICAL3, MID2, MIEF2, MISP3, MKX, MLC1, MMP10, MMP15, MMP17, MMP9, MMRN1, MND1, MOB3B, MOXD1, MPPED2, MRC2, MRE11, MRPL23, MRPL45, MRPS6, MSC, MSH6, MSMO1, MSX1, MSX2, MT1F, MT1X, MTCL1, MTMR10, MTMR8, MTTP, MTUS1, MUC12, MUSTN1, MVK, MX1, MXI1, MXRA8, MYBL1, MYBL2, MYCN, MYD88, MYL5, MYLIP, MYO15B, MYO16, MYO1B, MYO3A, MYO5B, MYO6, MYOZ3, MYT1L, MZT2A, N4BP3, NABP1, NACC2, NALF1, NAP1L4, NAPRT, NAT16, NBPF1, NBPF12, NBPF19, NCALD, NCAM1, NCAN, NCOA1, NCR3LG1, NDFIP1, NDNF, NDP, NDRG3, NDST3, NECAB2, NEDD4L, NEDD9, NEFH, NEFM, NEK6, NEK9, NELL1, NEUROD1, NEUROG1, NEXMIF, NFATC1, NFATC4, NFIA, NFIB, NFIX, NFKB1, NFKB2, NFKBIE, NHLH1, NHLH2, NHSL2, NHSL3, NIBAN2, NID1, NIN, NKAIN3, NKX6-1, NLGN3, NLRC5, NLRP1, NMNAT2, NOMO2, NOS3, NOTCH1, NOVA1, NPAS3, NPL, NPTX1, NPTXR, NPY, NPY1R, NPY5R, NQO1, NQO2, NR2F1, NR2F6, NR3C2, NR4A1, NR5A2, NRCAM, NRG1, NRG2, NRGN, NRIP3, NRP1, NRP2, NRSN1, NRTN, NRXN1, NRXN3, NSG1, NSG2, NT5M, NTM, NTN1, NTN4, NTNG1, NTNG2, NTRK1, NTRK2, NTRK3, NTSR1, NUAK1, NUDT1, NUDT7, NUDT8, NUP210, NUP62CL, NUTM2D, NXN, NXPH1, NXPH2, NXPH4, OAF, OAS3, OCEL1, OCIAD2, OGFRL1, OLFM1, OLFM3, OLFML1, OLFML2A, OLFML3, OLIG2, ONECUT1, OPCML, OPLAH, OPN3, OPRK1, ORMDL1, OSBPL3, OSBPL6, OSMR, OSR1, OSR2, OTP, OTUD1, OTX1, P2RX3, P2RX6, P2RY1, PACSIN3, PAK4, PAK5, PALD1, PALM3, PALMD, PAM, PANK4, PAPPA, PAPSS2, PARN, PARP9, PATJ, PAX2, PAX3, PAX5, PAX6, PAX7, PCBP4, PCDH1, PCDH15, PCDH7, PCDH9, PCDHA2, PCDHA6, PCDHB15, PCDHB16, PCDHB5, PCDHGB6, PCK2, PCP4, PCSK2, PCSK5, PCSK6, PCSK9, PDCD6IP, PDCD7, PDE1A, PDE1B, PDE3A, PDE4DIP, PDE5A, PDGFB, PDGFC, PDGFRL, PDIA2, PDLIM1, PDLIM3, PDPK1, PEDS1, PELI1, PENK, PER3, PEX5L, PEX6, PGBD5, PHACTR3, PHF1, PHF7, PHLDB2, PHYHIPL, PI15, PID1, PIGZ, PIM1, PIP5K1B, PIP5KL1, PITPNM1, PKIA, PKIB, PKMYT1, PKN1, PKNOX2, PKP4, PLA2G3, PLA2G4A, PLA2G4C, PLAAT1, PLAAT3, PLAG1, PLAT, PLAU, PLAUR, PLCB2, PLCB4, PLCD4, PLCE1, PLCL1, PLD1, PLD5, PLEKHA4, PLEKHB1, PLEKHF1, PLEKHG3, PLEKHH1, PLEKHH2, PLEKHH3, PLIN3, PLIN5, PLK2, PLP2, PLPP3, PLPP4, PLPP7, PLPPR4, PLPPR5, PLXDC1, PLXNA2, PLXNA4, PLXNB1, PLXNB3, PM20D2, PMEL, PMP22, PNMA3, PNMA8A, PNP, PNPLA3, PNRC1, PODXL, POGLUT3, POLD1, POLN, POLR3K, POSTN, POTEF, POU3F1, POU3F4, POU4F1, POU4F2, PPEF1, PPFIBP1, PPIF, PPM1K, PPP1R14A, PPP1R14C, PPP1R16B, PPP1R17, PPP1R1C, PPP1R3C, PRDM12, PRDM13, PRDM8, PRELID2, PRH1, PRICKLE2, PRKAR2A, PRKCD, PRMT8, PROM1, PROX1, PRPH, PRPS2, PRR16, PRR5, PRRG3, PRRX1, PRSS12, PRSS16, PRSS35, PRTG, PRX, PRXL2B, PSD2, PSD4, PSMG3, PSRC1, PSTPIP2, PTCH1, PTCH2, PTCHD4, PTGDS, PTGFRN, PTGIS, PTGR1, PTHLH, PTMS, PTPN18, PTPN5, PTPRK, PTPRN, PTX3, PWP2, PXDNL, PXMP4, PYCR1, PYGB, QPRT, RAB11FIP4, RAB31, RAB32, RAB34, RAB6B, RAB9B, RAD17, RAD54L, RADIL, RAMP1, RAPH1, RARRES2, RASD2, RASGEF1B, RASGEF1C, RASGRF2, RASL10B, RASL12, RASSF10, RASSF2, RASSF3, RBM38, RBMS1, RBP1, RBPMS2, RCAN1, RCAN2, RECQL4, REEP1, REEP6, RELB, RENBP, RFC3, RFTN1, RFX2, RGCC, RGMA, RGMB, RGPD5, RGPD6, RGS1, RGS14, RGS19, RGS6, RGS7, RGS8, RHBDF2, RHBDL3, RHEX, RHOH, RHOJ, RHPN2, RIMS1, RIMS4, RIPOR3, RIPPLY3, RMI2, RND2, RND3, RNF175, RNF180, RNF213, RNF43, RNF6, RNH1, RNPC3, ROBO1, ROBO3, ROR2, RPE65, RPIA, RPLP2, RPRM, RPS17, RPS26, RPS28, RPS6KA1, RPS6KL1, RRAGD, RRAS, RSPH4A, RSPO1, RSPO2, RTL10, RTL8B, RTN1, RTN4R, RTN4RL1, RTN4RL2, RUNDC3A, RUNX1, RUNX1T1, RYR3, S100A11, S100A6, SACK1D, SALL1, SAMD1, SAMD12, SAMD14, SAMD4A, SAMD4B, SAMD5, SARAF, SARDH, SASH1, SAT1, SATB1, SCAMP5, SCARA5, SCARF2, SCG3, SCHIP1, SCN1A, SCN2A, SCN3B, SCN4B, SCN8A, SCN9A, SCRG1, SCRT1, SCRT2, SCUBE1, SCUBE2, SDC1, SDC2, SDC4, SDHAF4, SDK2, SEC11C, SEC14L6, SEL1L3, SELENOM, SELENON, SELENOP, SELPLG, SEMA3A, SEMA3C, SEMA3D, SEMA4D, SEMA6A, SEMA6B, SEMA6D, SENP7, SERAC1, SERF1A, SERF1B, SERINC2, SERINC5, SERPINE1, SERPINF1, SERTAD3, SERTAD4, SETBP1, SEZ6L, SEZ6L2, SFRP1, SFRP4, SGCG, SGIP1, SGPP2, SH2D5, SH3BGRL2, SH3BP4, SH3BP5, SH3PXD2A, SH3RF3, SHANK3, SHC1, SHC2, SHD, SHH, SHISA3, SHISA4, SHISA7, SHISAL1, SHLD1, SHROOM1, SHROOM3, SHTN1, SIPA1, SIRAL2, SIVA1, SIX1, SIX4, SIX5, SKOR1, SKP2, SLC10A3, SLC10A7, SLC13A5, SLC15A4, SLC16A13, SLC16A5, SLC17A6, SLC17A8, SLC18A3, SLC1A2, SLC1A3, SLC1A4, SLC1A5, SLC22A15, SLC25A1, SLC25A16, SLC25A24, SLC25A41, SLC25A43, SLC29A1, SLC29A2, SLC2A1, SLC2A14, SLC2A3, SLC2A4RG, SLC30A3, SLC32A1, SLC35E4, SLC37A2, SLC38A11, SLC38A5, SLC39A11, SLC39A4, SLC40A1, SLC41A2, SLC43A1, SLC44A1, SLC44A3, SLC45A3, SLC4A11, SLC4A3, SLC4A4, SLC50A1, SLC5A3, SLC6A1, SLC7A11, SLC7A3, SLC7A8, SLC7A9, SLC8A3, SLCO1C1, SLCO2B1, SLCO3A1, SLFN5, SLIT1, SLIT2, SLITRK1, SLITRK3, SLITRK5, SLITRK6, SMAD3, SMIM10L2B, SMIM11, SMIM3, SMKR1, SMOC2, SMOX, SMPD3, SMPDL3A, SNAI2, SNAP25, SNAP91, SNCA, SNCAIP, SNCG, SNPH, SNRPA, SNTA1, SNTB1, SNTG1, SOBP, SOCS2, SOCS7, SORBS1, SORBS3, SORCS1, SORCS2, SORL1, SORT1, SOSTDC1, SOWAHC, SOX14, SOX3, SOX4, SOX8, SOX9, SP110, SP5, SP8, SP9, SPARCL1, SPHK1, SPIN4, SPINK5, SPOCK1, SPOCK2, SPOCK3, SPON1, SPON2, SPOPL, SPP1, SPR, SPSB1, SPSB4, SPTAN1, SPTBN2, SPTSSB, SRGAP2C, SRGAP3, SRPX, SRPX2, SRY, SSBP4, SSH3, SSX2IP, ST18, ST6GAL1, ST6GALNAC2, ST6GALNAC3, ST6GALNAC6, STARD13, STARD8, STC1, STEAP2, STEAP3, STIM2, STING1, STK17A, STK26, STK32A, STMN2, STMN4, STRA6, SULF2, SURF1, SUSD1, SUSD2, SUSD4, SUSD6, SV2C, SVOP, SWSAP1, SYBU, SYNDIG1, SYNGAP1, SYNGR3, SYNJ2, SYNM, SYP, SYPL2, SYT1, SYT11, SYT14, SYT17, SYT5, SYT6, SYT7, TAC1, TACC2, TACR1, TACR3, TAF1B, TAFA1, TAFA2, TAGLN, TAMALIN, TASP1, TBC1D1, TBC1D2B, TBC1D3L, TBC1D4, TBL3, TBX2, TCEA3, TCEAL2, TCEAL5, TCF19, TCFL5, TCIM, TCIRG1, TEAD4, TEF, TEN1, TENM1, TENM2, TENM4, TENT5B, TESMIN, TFAP2B, TFAP4, TFF3, TFPI2, TGFBI, TGFBR3, TGM1, TH, THBS2, THBS4, THEMIS2, THOC6, THRA, THSD4, THSD7A, THY1, TIMM17B, TIMP3, TIMP4, TLCD3A, TLE2, TLL2, TLNRD1, TLX1, TLX3, TM4SF18, TMC6, TMCC3, TMEFF2, TMEM100, TMEM121, TMEM132B, TMEM132C, TMEM158, TMEM176A, TMEM176B, TMEM187, TMEM200A, TMEM250, TMEM35A, TMEM37, TMEM50B, TMEM51, TMEM52, TMEM54, TMEM74, TMEM86A, TMEM88, TMEM9B, TMOD2, TMPRSS5, TMT1A, TMTC1, TMUB1, TNC, TNFAIP2, TNFAIP8, TNFRSF1B, TNFRSF21, TNN, TOMM34, TP53, TP53INP1, TPBG, TPBGL, TPCN1, TPM1, TPPP, TPPP3, TRAPPC12, TRIL, TRIM22, TRIM36, TRIM47, TRIM58, TRIM67, TRMT9B, TRNP1, TRPC3, TRPM4, TRPV3, TSC22D3, TSGA10IP, TSHZ1, TSHZ3, TSPAN15, TSPAN18, TSPAN5, TSPAN7, TSPO, TTC9B, TTI1, TTLL7, TTYH1, TUBB4A, TUBG1, TUFT1, TUSC1, TWIST2, TYMP, TYMS, TYW1B, TYW3, UAP1L1, UBASH3B, UBE2C, UBE2E2, UBE2E3, UBE2QL1, UBR7, UBXN10, UCP2, UFSP1, UGCG, UHRF1, UNC13A, UNC5B, UNC5C, UNC80, UPP1, USP43, USP51, UST, UTS2R, VAMP5, VAMP8, VASH1, VASH2, VASP, VAT1L, VAV3, VCAN, VEGFC, VGF, VIPR1, VPS11, VRTN, VSTM2A, VSX1, VSX2, VWA1, VWCE, VXN, WASF2, WASHC1, WDR47, WDR54, WDR86, WFIKKN1, WIPF1, WNT1, WNT10B, WNT2B, WNT4, WNT5A, WNT7B, WSCD2, XKR4, XKR5, YAP1, YDJC, YPEL2, ZBTB18, ZBTB43, ZC3H12B, ZCCHC12, ZDHHC15, ZDHHC22, ZDHHC9, ZFHX4, ZFP2, ZFP28, ZFP3, ZFP37, ZFR2, ZIC1, ZIC2, ZIC3, ZIC4, ZIC5, ZKSCAN3, ZMAT1, ZMAT4, ZMYND10, ZNF114, ZNF133, ZNF14, ZNF154, ZNF177, ZNF185, ZNF195, ZNF211, ZNF25, ZNF251, ZNF285, ZNF385A, ZNF385B, ZNF395, ZNF415, ZNF423, ZNF426, ZNF433, ZNF436, ZNF454, ZNF461, ZNF471, ZNF525, ZNF528, ZNF536, ZNF558, ZNF559, ZNF577, ZNF578, ZNF583, ZNF625, ZNF641, ZNF669, ZNF672, ZNF703, ZNF714, ZNF717, ZNF726, ZNF737, ZNF787, ZNF823, ZNF835, ZNF837, ZNF845, ZNRF3, ZP3, ZRSR2, ZSCAN1, ZSCAN12, ZSCAN16
